Paper: PMC13593640
Gene lists read by software from the paper's tables and supplementary files (Rummagene). Names were converted to human gene symbols, whatever the organism studied; row order is not kept.

Column: v1.xml-Table_1-Target_gene
Genes (5): SDHB, SDHC, CYP51A1, SDHD, MT-CYB
